Paper: PMC13564092
Source: Rummagene, which extracts columns of genes from supplementary tables. Genes are given as human symbols even where the study used another organism, and not in the table's order.

Column: jciinsight-11-198799-s203.pdf-42-C1
Genes (8): C12orf57, C2, C3, C4A, C5, C6, C7, C9
